Paper: PMC2728742
Gene lists read by software from the paper's tables and supplementary files (Rummagene). Names were converted to human gene symbols, whatever the organism studied; row order is not kept.

Column: 1471-2164-10-365-S8.xls-RT_tabell_txt-A
Caption: an RT-PCR-cDNA comparison (which ranged from -0.6 to 0.97) are shown in Additional file **8**  Additional file 8Summary of the array versus RT-PCR results. (A) Correlations between Oligo array and RT-PCR data (middle column) and the array and protein data (right column). (B) Correlations between cDNA array and RT-PCR data (middle column) and the array and protein data (right column. (C) Correlation between RT-PCR data and the immunoassay data. A "-" sign correspond to a missing value  Click here for file
Genes (13): NSDHL, TRPC5, ERP44, CRIM1, SF3A1, MTHFD1, IL1RAPL1, GRIPAP1, METTL3, UBA1, NEXMIF, LGMN, SNAP23

Column: 1471-2164-10-365-S4.xls-tabell_169_genes_korr_txt-Ensembl_ID
Caption: transcripts and corresponding proteins with significantly correlated expression profiles a correlation coefficient cutoff of 0.**4**  Additional file 4Summary of correlation coefficients. Details of the 169 Ensembl gene IDs for which strong correlations were found in comparisons of data obtained from all three platforms, and the correlation coefficients obtained  Click here for file
Genes (165): SERPINE1, TRIM21, JUP, AHSA1, DAB2, STIM1, KRT18, LTA4H, PPFIBP2, APOBEC3F, TLN1, PTEN, PTK7, AURKA, CALU, ME2, ACTN1, IFI16, GOLM1, PLIN3, CANX, RPS6KA1, NCAPH, ERLIN2, NQO1, TRIM25, MAGEC1, CHEK1, PRKCZ, CRIM1, EPB41L2, NAB2, ACSS2, LAT2, POLR3G, PIK3CD, SLC2A3, PLEKHA1, TXLNG, CEBPB, FDFT1, PPFIBP1, LGALS3, CCNB2, FN1, CCDC117, KDSR, PDIA4, KCNAB2, VIM, STON2, RUNX1, ROCK2, FHL2, CAV2, ICAM3, RCC1, CNIH1, TMED7, GSN, LMAN1, NFIB, TP53BP1, CD37, CYBA, LGALS3BP, TMCC3, ADD2, APMAP, CD276, JUNB, TFAP2A, UBR7, DNM1, DLG1, NR3C1, ETV6, PKD2, ELF3, TPX2, PHKA1, ATF2, FOXP1, CHURC1-FNTB, CD82, IQGAP1, RRBP1, ORC2, EGFR, SFN, LCP2, NCK1, KTN1, GALE, PLD1, CTSH, EIF4A1, EIF5A, BCAR1, USP9X, NFKB1, NAV2, CDC37, CALD1, ASAH1, PLEC, SRGN, PRKCD, GPD2, MTDH, DNAJB12, ADAM10, POR, JAG1, CA2, CDC42EP1, BAD, FADS2, ME1, SIRT1, SYK, POLB, BPNT2, NFKBIE, RIOX2, PIK3R1, GSR, CDK6, MAX, BCLAF1, GALNT2, NFIC, PTPRJ, GART, RGS10, FKBP4, PDCD4, MYO1B, MAP2K6, PAK1, GOLGB1, EIF2AK2, UCHL1, CTSL, KHDRBS3, NHERF1, CD59, PCDHGA2, GLCCI1, APEX1, TGOLN2, CD44, MYH9, CAST, B4GALT1, PTK2B, SCARB2, STAT3, WASL, TJP2, PRDX6, TPM1, MEF2C, ALDH1A1, ARRB1

Column: 1471-2164-10-365-S4.xls-tabell_169_genes_korr_txt-Gene_Symbol
Genes (166): SYK, ATF2, ICAM3, EGFR, PLIN3, CEBPB, NCAPH, CANX, FN1, RGS10, ASAH1, TXLNG, KCNAB2, LGALS3, PIK3R1, TRIM25, VIM, CTSH, AHSA1, MTDH, USP9X, NFIB, GSN, CD276, ADD2, BCAR1, PLD1, MEF2C, TPX2, PPFIBP2, CD37, DLG1, SIRT1, CALD1, TJP2, NAV2, PDIA4, PTK7, POR, RUNX1, MAGEC1, GALNT2, WASL, JAG1, ROCK2, RPS6KA1, CD44, B4GALT1, PDCD4, PTPRJ, BCLAF1, FKBP4, EPB41L2, APOBEC3G, PIK3CD, NHERF1, LYN, NFKB1, GOLGB1, DNM1, CDC42EP1, CTSL, TPM1, ETV6, PAK1, CDK6, AURKA, GOLM1, CCDC117, MAX, BAD, ARRB1, FOXP1, LGALS3BP, CNIH1, KHDRBS3, ORC2, TP53BP1, CHEK1, FHL2, CRIM1, FNTB, STAT3, DNAJB12, SRGN, ME2, CAST, CD59, KDSR, ATP5PO, CA2, CALU, JUP, LMAN1, TAPBP, SERPINE1, ACSS2, FDFT1, BPNT2, TMCC3, EIF2AK2, TMED7, PKD2, NQO1, SCARB2, STON2, GPD2, PLEKHA1, TRIM21, ACTN1, IQGAP1, STIM1, PCDHGC5, UCHL1, POLB, KRT18, PTK2B, GLCCI1, CDC37, MAP2K6, ELF3, MYO1B, DAB2, TFAP2A, PRKCD, GART, APEX1, ME1, PHKA1, RIOX2, ALDH1A1, LAT2, PPFIBP1, PRKCZ, CAV2, CYBA, UBR7, PLEC, GALE, ADAM10, PRDX6, NR3C1, LCP2, RCC1, NFIC, CCNB2, EIF5AL1, IFI16, NCK1, NFKBIE, TLN1, MYH9, JUNB, FADS2, PRAF2, CD82, APMAP, ERLIN2, RRBP1, KTN1, LTA4H, TGOLN2, SFN, GSR, POLR3G, NAB2
